Source: Rummagene, which extracts columns of genes from supplementary tables. Genes are given as human symbols even where the study used another organism, and not in the table's order.

Genes (14): EGLN3, VEGFA, ANKRD1, ACTA2, SNAI2, SLC2A1, RPL27, AXIN2, CA9, ANGPT2, CCN2, SMAD2, FGF2, CCN1
Column: 42003_2024_6604_MOESM2_ESM.pdf-0-Gene

Paper: PMC11297954
